Paper: PMC7935918
Source: Rummagene, which extracts columns of genes from supplementary tables. Genes are given as human symbols even where the study used another organism, and not in the table's order.

Column: 41598_2021_84338_MOESM1_ESM.xlsx-Table_of_Contents-Unnamed_1
Caption: AL measurements of specific chicks utilised in the RNA-seq analysis, refer to Supplementary Table **9**  Supplementary Information
Genes (8): CRYBG1, ST7, SDCBP, ST13, MMP11, CD82, KLF6, DENND2B

Column: 41598_2021_84338_MOESM1_ESM.xlsx-ST1-Unnamed_1
Caption: AL measurements of specific chicks utilised in the RNA-seq analysis, refer to Supplementary Table **9**  Supplementary Information
Genes (12): WNT9A, CEMIP, BMP2, TNC, ALDH1A2, SLCO1C1, CLEC3B, HCK, GSN, SIK1, RHOB, SHC4

Column: 41598_2021_84338_MOESM1_ESM.xlsx-ST2-Unnamed_1
Caption: AL measurements of specific chicks utilised in the RNA-seq analysis, refer to Supplementary Table **9**  Supplementary Information
Genes (391): MMD, HYOU1, PDIA4, PRRX2, SRGAP3, DMD, MXRA8, PAK5, CAMK1G, ITGA8, TPH1, RHAG, SLC29A1, PCARE, SLC1A2, MEF2C, ZFP64, CUL4B, P4HA3, NFIL3, KCTD20, IQGAP2, ENPP2, PMVK, WDCP, UNC13B, GALNT14, BICD2, MAOA, CLSTN3, MAOB, ADORA2B, NDRG1, MAP3K5, LAMP3, PIK3R3, GJD2, SPTBN5, PPEF2, ELAPOR2, LMOD1, KLHL34, COQ8A, RAPH1, STK35, BIRC2, GPR22, BMP2, GAB3, HPF1, MAML1, PODN, TTC8, BZW2, SERPINE3, ESRRB, SMAD6, ACSL3, SNAI1, FHIP1A, LPCAT2, SLC4A11, GRM5, PAPPA, HSF2, OTUD1, KCTD7, ABCA4, SAP30, ANKRD44, GUCA1C, PDE6B, PTX3, COTL1, HHATL, CLUL1, CRISPLD1, MICAL2, PLCH2, NR1D2, MPDZ, RASL12, NPR3, GALNT7, TRMT9B, CSRP1, CD82, ZNF512B, KCNMB2, TPD52, P2RX6, CIDEA, PDZD2, TULP1, ENO2, HERC3, POSTN, DDX5, CDR2, KSR1, KDM4B, FDFT1, PDE3A, PRDM1, ACTA2, JAG1, EGLN3, BMP7, SYT13, PPA1, PIK3IP1, ADAMTS1, CLOCK, NIM1K, CRELD2, CREB3L2, CH25H, ECI2, DYRK3, CEP85L, STXBP4, C2CD2, ACSL1, WIPI1, TRAF3IP2, NOS2, STC2, SPINT1, DECR1, MYO3A, NLK, GNB1, ADSS2, UGCG, KCNJ13, MAP3K8, SPAG1, LRAT, VIP, GUCA1B, DIO2, DNAJC3, ADGRD1, CEMIP, SAMM50, ADM, RD3, C7, TRAK1, LONRF2, GFRAL, MIB2, ITGAV, PEDS1, NAAA, P4HA1, TMEM38A, BLZF1, GPC4, MYRIP, GAB1, SPMIP4, EEPD1, RHOB, PTHLH, HSPA5, TRIB2, PCMTD2, BMAL1, GLMN, SLC24A4, AGPAT3, ATP11A, CSRP2, RAD54L2, ANO4, GUCA1A, WDR17, NPAS2, HSPH1, MREG, SLC30A8, SLC6A2, VOPP1, GFPT2, SHC4, PROCA1, SLC7A9, DCLK2, ELOVL2, ARHGAP40, RNF34, PPP2R2B, CCDC18, CNGB1, KCNQ1, RNF149, CCDC170, GNGT2, RERE, CCSAP, CPLX4, MCF2L2, CNGB3, ZDHHC18, FRMPD2, FIBCD1, HMGCS1, TAGLN, KIAA1549, MAP7, SLC27A6, CALR, PDE6C, CHRDL1, CC2D2A, INPP5B, ANKEF1, LBH, KHDRBS3, ABCG4, SLC16A8, FGFBP2, ARR3, TSKU, WASL, MSANTD1, E2F1, SIK1, TOP3A, HSP90B1, NPTX2, DTL, CLTA, EIF2D, GAK, PNPLA2, SEC22C, RPS6KA1, HIVEP3, SCARA5, PDGFRA, BBS9, SNX25, PRKAG2, ARHGAP6, ABCG1, GCG, OPN4, LRTM2, HAS2, PMM1, GPRIN2, MYO1H, PLA2R1, TMEM260, CAPN1, G0S2, CFAP251, CRY2, GEM, PPP1R3C, PDP2, ID2, CLK3, PTN, MED6, FAR2, RGS16, NRIP1, SUSD6, WNT9A, SYNPO2L, PDE10A, MYCL, MCM2, LDLRAP1, INF2, TLCD1, OSBPL1A, TMEM123, KDM1B, MFAP3L, LAPTM4B, SNX3, GPR137B, BMP4, DUSP7, RNF144A, PDE9A, ASB5, AP1AR, CNGA3, ACTN2, SSX2IP, PER3, BMP3, CAD, RGS9BP, ST13, BIN1, SHISA5, SULF1, ACVR1C, TP53BP2, NKD1, MYL4, DOCK4, DGAT2, UBAP1L, SH3GL2, GLRX, MAK, FAM47E-STBD1, TMEM237, TMEM201, ADAMTSL3, DBNDD2, KIAA0319L, GNA13, SPRYD7, PLEKHH1, ACER2, CCDC3, KCNMB1, CDCA7, KIF2C, ASMT, RBP3, NFKBIA, SLC24A2, FGFR3, ELMOD1, CCSER2, SLC24A1, HIPK3, RGR, SLC1A7, TMEM135, PDXK, TRIM67, PTPDC1, NET1, NCOA2, CHGA, CER1, PDGFRB, B3GALT5, CACNA2D4, IRAG1, PER2, PDIA3, TNFSF15, STRBP, LONRF1, GRK7, NPTX1, CCN2, NT5DC2, STAMBP, MYO7A, TMEM63B, GPSM2, VWA1, ABCD2, IL33R, NR2E3, PCYT1A, RGS9, SYT15, IMPG1, MGP, PTPRO, ARL4A, PGAP1, CEP162, FMNL2, SGMS1, NADK, RGS7, SNAI2, DEK, ETNK1, SGK1, MICAL3, CFAP97, PKDCC, PXYLP1, ALDH1A2, KALRN, DSEL

Column: 41598_2021_84338_MOESM1_ESM.xlsx-ST3-Unnamed_1
Caption: AL measurements of specific chicks utilised in the RNA-seq analysis, refer to Supplementary Table **9**  Supplementary Information
Genes (338): ANGPT2, LRTM2, SH2D3C, WDR17, ALDH1A3, STAMBP, IGSF9, ATP6V1C2, ASMT, NPAS2, TAGLN, USP43, KIF2C, ARR3, SYBU, ABCA4, PMM1, CARD19, WNT7B, JTB, SINHCAF, ALCAM, NYAP2, SLC24A4, MYO3B, CCDC18, STIP1, VCAM1, BCO1, IQGAP2, PAPLN, TMEM135, SLC28A3, CPA6, ZNF814, FGFR2, KIFC3, CYB561A3, DNAJA1, ELOVL2, ST13, RDH8, CDC20, FAM47E-STBD1, UNC13B, SEMA3D, STXBP4, MEF2C, CLK3, ANKRD10, CDH22, TIMM10, MPDZ, PROCA1, PPEF2, TES, DRD4, KLHDC8B, SLC38A11, BMAL1, APCDD1, TMPO, TPH1, TMEM38A, AQP9, RBP3, TAF1B, NXNL2, GPD1, MDK, CD82, BMP2, PAX2, ABHD8, VWF, CENPH, SYNPO2L, TP53BP2, MAFA, C1QTNF5, INPP5B, WDCP, SCMH1, OTUD7B, OGN, SPOCK2, CDR2, RRBP1, PLS3, SGMS1, ATP11A, MME, ARSI, PIWIL1, NIM1K, ARHGAP18, COL7A1, BDNF, SELE, OTUD1, KLF6, GLTP, DENND2A, PAK5, SNX3, GPX1, TNC, PPM1E, GAK, RDH10, ZIC2, STRA6, B2M, ALDH1A1, UTP4, DEK, KSR1, LUM, HCK, SPMIP4, HKDC1, NOS2, MSL1, MED6, SGK1, DMD, NMB, TNFSF10, AK1, CARMIL2, UBE2B, SLC25A6, TMEM115, GALNT14, PPP2R2B, LAMA3, CREBL2, GLMN, TMEM14A, SAP30, KCNH6, EDIL3, CABLES1, PDE6B, PTPRO, PDK4, CCSER2, DOCK1, CA4, PTGFR, CNN3, TULP1, BLZF1, NPTX2, MAML1, ETNK1, FMNL2, LRAT, TPD52, ENPP6, DNAAF9, F5, TMEM167B, PTTG1IP, ESPN, DPYSL4, ACTN1, CHCHD10, NDUFS7, F3, MKI67, STK35, JPH3, MYOM3, ACER2, COX6A1, AANAT, KCNJ15, CAMK1G, PTN, CACNA2D4, KCNQ1, IGFBP7, ACVR1C, OSBPL1A, GUCA1C, SEZ6, PHACTR2, PGAP1, PGAP3, PER3, SREBF1, ITGAV, STRBP, SDC2, JAG1, XPO5, SLC9A3, INF2, WFIKKN2, EPB41L3, RGS9, SH3GL2, MCF2L2, LAMA4, PPA1, ARHGDIG, SCRT2, ITSN2, TRAK1, TRAP1, NPTX1, LTBP3, AIF1L, ADGRG6, FIBCD1, FNDC1, CAD, CALB1, TDRKH, CPLX4, RAX2, CAVIN3, NEUROD1, CLUL1, COL1A1, NLK, CILP, F2R, PER2, GALNT12, RASSF9, PRDM1, CP, RAMP2, KHDRBS3, KAZN, PCARE, PRR35, PTPDC1, NFIL3, PMEL, FBLN5, CDH18, NET1, CHAD, HSPA4, AP1AR, NDRG1, NIBAN1, P4HA3, KCNK18, GPT2, ITPR3, SEPTIN10, DCLK2, GPNMB, BBS9, FGL2, TNFRSF11B, RNF144A, TMEM203, OPTC, MRPS21, RAD9A, CNGA3, GAS2L3, EDNRB, TENT5A, SSX2IP, NR2E3, GUCA1A, CYTL1, ITGB4, F2RL1, FAM107B, SYNJ1, SPARCL1, FRMD7, RAB33B, FLT1, FAM43A, CPD, VIT, FANCG, PRKCZ, SLC13A4, CREB3L2, IMPG1, ZNF628, ZNF385C, FGFR1, CDK5, LHFPL4, LONRF2, NPHP4, PITX2, PPFIBP1, DGAT2, GSN, HAGH, RCAN1, WIPI1, MICAL3, KCNMB2, MREG, KDM1B, C1QL1, GRK7, RGS9BP, NME1, HIC1, KLHL34, SMC2, FAM124B, ESRRB, TYRP1, TFEC, PAN3, MBNL2, PSCA, MAP7D1, COL16A1, SLC6A11, SLC24A1, GAS6, CRYAA, FAR2, PDE6C, AGBL5, ZNF366, PLA2G6, LAMP3, CFC1B, LBH, SLC16A3, SPON2, GGT5

Column: 41598_2021_84338_MOESM1_ESM.xlsx-ST4-Unnamed_1
Caption: AL measurements of specific chicks utilised in the RNA-seq analysis, refer to Supplementary Table **9**  Supplementary Information
Genes (187): WNT7B, NR5A1, GPR137B, LECT2, MGP, PAX2, CKB, TMEM123, MT-ND4, GALNT12, TNFAIP2, MMP13, CCSAP, DHRS3, STC2, EDNRB, SULF1, KIAA1549, SEMA3D, GCG, RHAG, RAD54L2, HPGDS, AQP1, RGR, MYLK, BMP7, GFPT2, CAV2, ALDH1A2, IL1R1, ZIC2, VIP, BEST4, RCBTB1, SCARA5, HCK, PSAP, GAS2L3, CRISPLD1, SERPINE3, VWF, KCNJ15, IRAG1, RGS16, ARSI, FGFR3, TNFRSF11B, SLC28A3, ITGB4, TNC, NR5A2, MDK, PROS1, CH25H, TSKU, SELE, CPM, MIB2, PDE6C, HAS2, TMEM100, TFEC, NPR3, GAB1, GPNMB, F3, GPD1, KCNG1, CC2D2A, FGL2, RGS9BP, GSN, DOCK1, PDGFRA, DUSP7, MCOLN3, ID2, PITX2, PHACTR2, ADGRD2, FBLN5, PER3, PLS3, ACTN1, ESRRB, STARD8, PTGES, TNFSF10, LAMA4, ADGRG6, TES, CALB1, PODN, MYOM3, DYTN, BMAL1, ADM, INF2, PPEF2, PTGFR, CFC1, CFAP52, ALDH1A3, KCNJ13, BMP2, SPINT1, SLC30A8, NIBAN1, SLC38A2, IGF2, BCO1, LAMA3, CACNA2D4, SLC24A4, CP, TDRD9, F5, BCAN, FBLN2, CNGB1, RASSF9, RABAC1, ADAMTS1, LIMK2, CNGA3, ANPEP, ITPR3, PGAP3, FNDC1, CHST15, NDP, ATP6V1C2, MITF, SLC9A3, DDX5, HSPA5, SESN2, CPA6, CHAD, TULP1, ACTG2, PTX3, ADGRD1, TPH1, F2RL1, MME, PRCP, MT-ND2, SAMD11, MASP1, ZNF366, SPON2, WNT9A, TMEM237, GPT2, ABI3, SLC6A2, MAP7, CA2, HKDC1, C7, FLT1, GLRX, PDXK, LUM, DYNC1H1, CA4, ADSS2, ECT2, CABLES1, BMP4, NT5DC2, WFIKKN2, WDCP, SNAI1, TF, CD200, LMOD1, LAMP3, CCN2, PER2, GPI, B3GALT5, ANKEF1, CFTR, PRRX2

Column: 41598_2021_84338_MOESM1_ESM.xlsx-ST5-Unnamed_1
Caption: AL measurements of specific chicks utilised in the RNA-seq analysis, refer to Supplementary Table **9**  Supplementary Information
Genes (725): ACOT7, CUL4B, GAB1, ADAMTSL3, TGM2, TMEM38A, PDZRN4, ECI2, CCSAP, KIAA0513, MSANTD1, ENPP2, RAPGEF3, GUCA1B, SLC28A3, GOT2, IRAG1, ALX4, EDNRB, MYCL, LBH, RFT1, NPHP4, RNPEP, TPH1, CFAP52, ST13, STARD8, HLF, PTTG1IP, NPR3, SCARA5, GUCA1A, MSL1, ANGPT2, MMP13, CHAD, PRELP, HKDC1, CDR2L, FAM107B, PPA1, PUS10, MPDZ, PDK4, PDGFRA, PER3, TMEM201, ARR3, HYOU1, SLC6A11, MKI67, COL7A1, SLC13A4, RAPH1, SNAI2, GUCA1C, NKD1, ABCA4, CALB1, COL1A2, ADGRD2, NFKBIA, GLRX, NCKIPSD, HSPA4, BMP4, DUSP7, ITGAV, ZNF512B, CLTA, ITPRIP, MED6, DDX5, GLMN, SDC2, PRSS56, TIMP2, ESPN, VIT, HIPK3, SHC4, MYL4, HSPA5, RSPO1, RERE, SLC30A8, COL18A1, G0S2, CRELD2, DHRS3, SLC4A11, TEPSIN, MAP7D1, SMC2, NEUROD1, TMEM243, COX6A1, PSCA, CPED1, RAD54L2, SAMM50, GPR22, OLFML2B, GPD1, KCNMB2, FBN3, HPGDS, LECT2, AP1AR, ID2, PTX3, CLEC3B, MAF1, ALDH1A3, TNFSF15, JAG1, DENND2A, DNAH17, ARHGAP40, SLC1A7, EYS, UBQLN4, LAPTM4B, PAX2, GJD2, FNDC1, TMEM167B, RAMP2, CCSER2, OPTC, SLC16A3, LTBP3, PCMTD2, BMP2, PTN, NLK, TDRD9, RPS6KA1, PPP1R3C, RGS9, SNAI1, SPRYD7, CHGA, EIF2D, MCF2L2, KCNK18, PDXK, DCLK2, FLT1, SYBU, AGPAT3, GGT5, SLC7A9, RFLNB, MT-ND4, PGAP1, NADK, OSBPL1A, CFC1B, CER1, NR2E1, TMEM203, LTBP2, CEP162, MREG, NRIP1, AQP9, ZNF385C, SLC25A17, PTPDC1, TNFAIP2, BMP7, GPT2, MAX, ATP5F1B, TMEM135, EGLN3, PCYT1A, DLL4, COQ8A, PDE10A, WDR17, CDR2, GSN, SINHCAF, LRTM2, PLEKHH1, ADORA2B, PAPPA, RGR, SLC6A2, ETNK1, WDCP, LONRF1, ITGA8, NDP, ABHD8, CSRP2, MEF2C, NT5DC2, IGFBP7, GAS2L3, GPSM2, CRYAA, UBE2B, GFAP, ACTA2, F5, PROS1, LUM, CABLES1, XPO5, SLC27A6, NUDCD3, UNC13B, LDLRAP1, STIP1, SEZ6, GAB3, STAMBP, PIK3R3, PTGFR, SLC2A1, SYNJ1, PHACTR2, SLC1A2, FUS, GALNT7, ADAMTS1, SLC24A1, KLHDC8B, SERPINE3, GPX1, PTPRO, GLUL, TRAK1, RNF34, NELFE, LAMP3, GPNMB, TMEM237, FANCG, ZDHHC18, SYT15, EFEMP1, SYNPO2L, RASL12, P2RX6, FAM47E-STBD1, DTL, PACS1, PAN3, APC2, ABCD2, KCNH6, NPTX2, SYT7, GRK7, CARMIL2, ANO4, HDAC7, CNGB3, CRY2, PLVAP, SAP30, HPF1, LMOD1, KANSL2, KHDRBS3, HCK, ALCAM, EFNB1, CCNB2, SULF1, VWF, C1QTNF5, MAP3K5, CA14, CRYBA2, TNFSF10, PODN, SPTBN5, PMEL, CEP85L, ASB5, CNGA3, DIO2, ITSN2, LHFPL4, GEM, TUBB, NQO1, MYL9, GPC4, CHCHD10, GNB1, LONRF2, SUSD6, KDM1B, ADSS2, SREBF1, TAGLN, RHAG, HSP90B1, SLC9A3, MXRA8, MYRIP, STK35, RRBP1, DNAJA1, SH2D3C, EEPD1, NR2E3, FIBCD1, ANKEF1, TMEM260, APCDD1, FRMD7, UBTD1, UBAP1L, KCNJ13, RNF149, RBP3, FHIP1A, CD200, GPRIN2, SCMH1, NR1D2, PAK5, GAK, GALNT12, AANAT, SLC38A2, TMPO, TMUB1, R3HCC1L, ABCG1, MYLK, SPON2, KCNG1, PLA2R1, HSPH1, KCNMB1, RCBTB1, CFAP251, VOPP1, GAD2, BCAN, AQP1, P4HA3, PITX2, HMGCS1, SPMIP4, NPAS2, GNAT1, TNC, SPINT1, SNCB, RPP25, SLC24A2, PRKAG2, HIVEP3, STRA6, MYH11, SLC25A4, NR5A1, TMEM198, CAV2, MGP, WNK2, PROCA1, FSCN2, TYRP1, DGAT2, BAG3, CPLX4, CYB561A3, MITF, LPAR3, OTUD1, DNAJC3, CIDEA, SEMA3D, FGL2, RASA2, DNAAF9, LAMTOR1, GFPT2, ADM, TES, IGF2, ZNF628, CDH22, CLSTN3, RNF144A, CCDC3, STC2, GJA5, OTUD7B, RGL1, CPM, KDM4B, ENO2, ZNF366, TMEM123, PAM, TDRKH, FRMPD2, PLS3, CH25H, SLC2A3, USP43, CAMK1G, CNN3, CD82, HSF2, WNT9A, MAP3K8, PLA2G6, TRAP1, PAPLN, MCOLN3, FGFBP2, KLHL34, HIC1, ARL4A, TFEC, CCN2, ZIC2, CLSTN2, MASP1, KCNH4, AGBL5, TUBB3, IMPG1, CDCA7, FAM43A, TMEM14A, BDNF, SIK1, DOCK1, CEMIP, PDE9A, DMD, GLTP, FMNL2, ID3, PIWIL1, CD99L2, PTGES, CNGB1, CENPH, NFIL3, ABCG4, MSI1, CCDC18, COL1A1, ECM2, STXBP4, AIF1L, PGAP3, KCNJ15, CPA6, ADTRP, CRB1, PCARE, TTC8, KIF2C, JPH3, DEK, NR5A2, ELOVL7, MAP7, F2R, DRD4, IL1R1, CLUL1, LPCAT2, B3GALT5, FBLN5, FBLN2, PPFIBP1, CDH18, KAZN, PRRX2, CA9, KIAA1549, TMEM115, CDK5, MME, CARD19, MICAL3, PRKCZ, SLC25A6, KCNQ1, ITPR3, RGS7, CPD, NOS2, GJA9, NME1, RASSF9, ARHGAP44, AK1, HAS2, COL16A1, ANKRD10, TEX264, CHRDL1, SLC29A1, SPAG1, LAMC3, ARRDC2, KCTD20, MYO7A, BMP3, ELOVL2, TNFRSF11B, SPOCK2, PER2, LIMK2, CREBL2, PPP2R2B, FGFR3, SPARCL1, WNT7B, ANGPT4, MMD, NEUROD4, PRDM1, BCO1, EPB41L3, DPYSL4, RCAN1, CYTL1, ACVR1C, F3, TOP3A, SCRT2, CCDC170, PPM1E, MIB2, FAR2, DACT1, MAOB, PDE6B, TIMM10, MAML1, FZD1, SEC22C, GFRAL, RHOB, ZNF814, KLF6, ARSI, TAFA4, STRBP, KALRN, PDIA3, SMAD2, RDH8, MYOM3, CILP, CACNA2D4, ACTN1, NIBAN1, ERMN, PIK3IP1, TULP1, UGT8, RAX2, CAD, ACSL1, MAFA, IQGAP2, CFAP97, SEPTIN10, LRAT, NDRG1, DOCK4, INF2, GNA13, LIPA, GIPR, HERC3, ATP6V1C2, ITGB4, SGK1, CHST15, WIPI1, PDE6C, CP, SAMD11, PNPLA2, PTHLH, FGFR1, GRM5, CA4, SSX2IP, CAPN1, JTB, VCAM1, SLC24A4, NAAA, ESRRB, SMAD6, BCL2L1, ADGRG6, ITGA2, ACSL3, TPD52, ABI3, PPEF2, BBS9, GPR137B, SHISA5, CCDC61, KDM2B, GNGT2, WFIKKN2, PDP2, SLC16A8, ABHD17A, ATP11A, PEDS1, NIM1K, ANPEP, NDUFS7, TENT5A, IL33R, TMEM63B, CASKIN1, RGS9BP, SNX25, UTP4, TSKU, TRIB2, BIRC2, MRPS21, KCNH2, MAN2B2, RS1, HOPX, ZFP64, CSRP1, ALDH1A2, CSPG5, SGMS1, PDIA4, ACER2, DYTN, NMB, RD3, BLZF1, VWA1, GALNT14, PFKFB3, GCG, LAMA3, C1QL1, MYO3B, MAOA, PRCP, PMM1, INPP5B, SMARCA4, MT-ND2, TP53BP2, TAF1B, IGFN1, CRISPLD1, SH3GL2, CC2D2A, F2RL1, PKDCC, PDE3A, MAK, ASMT, PACSIN1, CDC20, NYAP2, B2M, RDH10, NPTX1, RAD9A, ARHGAP6, ACTN2, MICAL2, NET1, RGS16, BMAL1, PMVK, VIP, CREB3L2, CLK3, MDK, MAST3, OPN4, TGFB2, AHCYL2, DCXR, GAS6, CYP27A1, TF, MYO9A, HAGH, STX3, PLPP3, SNX10, POSTN, PLCH2, IGSF9, KIFC3, LAMA4, PDGFRB, TMEM100, CELF3, C7, DBNDD2, ADGRD1, DYRK3, SELE, KSR1, SNX3

Column: 41598_2021_84338_MOESM1_ESM.xlsx-ST12-Unnamed_0
Caption: AL measurements of specific chicks utilised in the RNA-seq analysis, refer to Supplementary Table **9**  Supplementary Information
Genes (260): CASP6, RFFL, ATP5PD, DGKI, PRKCI, GABRB3, CTSS, RETSAT, PPP3CA, UQCRH, APP, GSN, ITPR3, ARHGEF12, KIF5B, ARHGEF7, MASP1, MSH4, PPP3CB, GLRB, SEC24D, RIPK1, TGFB3, HADHA, HSPA5, ENDOD1, HCK, TANK, NFKBIA, MCFD2, SEC24B, SQSTM1, BCO1, CFLAR, NFYC, GLRA3, PECR, CASP2, MAP2K4, NDUFA1, ARHGDIB, ST6GAL1, STX7, MAPK11, PDP2, PDK4, ELP1, MADD, MAN2A1, NDUFB6, STX2, TNFRSF1B, CASP3, PAK2, RAB27A, B4GALT5, CASP10, SLC16A3, SMPD2, CAV2, GABRR1, IL1R1, TNFRSF1A, RBBP8, MAP3K1, AGPAT2, CAPN2, SPTAN1, AIFM1, C2, EXOG, IRAK4, NGF, TAPBP, PROS1, MYO5A, BRCA2, ACTA1, CAV1, CFI, PPP2CA, NDUFA8, PRKAR2A, SNAP29, PRKX, NDUFS8, TGFB2, MLH1, RPA1, MAPK8, ARHGEF3, LAMA3, EXOC4, GHRH, GPD1, B4GALT6, NDUFA12, ROCK1, GABRG2, GLP1R, GABRG3, NDUFB8, ACSL4, VIP, NRK, GABRB2, MGAT5, HSPA4, CREB1, MYLK, NDUFS5, MAP4K4, GCG, IL6, PRKCE, MYD88, C7, GLRA2, MAN1C1, NDUFS7, SDC2, ARHGEF4, GABRA2, RAD51, SDCBP, CASP9, ELOVL6, AKT3, DGKD, CASK, SLIT2, TNFSF10, IL1RAP, RDH8, HACD1, NBN, PDP1, NDUFB9, TAB1, RPA2, ATP5F1B, PPP3R1, GNG11, NDUFS2, COX6A1, NDUFV1, YES1, NDUFB1, LMAN1, RPS6KA1, HSPA8, ATM, RPS6KA5, NFYA, PIK3CA, GPAT4, PRKCH, BSG, TSNARE1, GABRA6, PPP2CB, COX6C, GNA13, DLD, GNAI1, MGAT4B, GNAQ, GABRA1, GNG7, TRADD, STAT1, HACD2, EZR, STX12, PCSK2, C1QB, VAMP4, GNGT2, GABRA5, GHRHR, DFFA, LYN, DFFB, GABRR2, DUSP7, STIP1, RDH10, NDUFV3, MAP4K5, MRE11, ACAA1, NDUFB4, SLC16A1, ADCYAP1, C1QA, ALDH1A2, BLM, FLT1, EPB41, TNFAIP3, HSPA2, RPS6KA3, TRPC7, DGKB, SDHC, MAN1A1, ITPR2, GNG12, PRKACB, DHRS3, MND1, DUSP3, SEC23A, DGKH, ELOVL4, HSP90AA1, NDUFB5, ITGA2, ELOVL5, CD8A, PIK3CB, COXFA4, PCSK1, YOD1, PRKAR1B, ARHGEF9, MMP2, MAPK14, NOTCH1, PRKCD, EXOC2, FASN, CALR, PTK2, ELOVL1, ATF1, CD74, B2M, SLC30A7, MAP4K3, DGKQ, F2R, DAGLB, ARHGEF10, MLH3, ELOVL7, NDUFB10, STX16, RAD50, ALDH1A1, MGAT3, EXOC3, CRADD, RDH5, H3-3B, SNAP47, GPD1L, H2AZ1, LPIN1, TAB2
